Paper: PMC6567662
Source: Rummagene, which extracts columns of genes from supplementary tables. Genes are given as human symbols even where the study used another organism, and not in the table's order.

Column: 13287_2019_Article_1284.nxml--Antigen
Genes (19): ANPEP, CD19, CD34, CD44, FUT4, HLA-G, ICAM1, ITGB1, MCAM, MFGE8, MME, NGFR, NT5E, PECAM1, PTPRC, SELP, SUSD2, THY1, VCAM1
